Paper: PMC9527711 (part 2 of 4)
Gene lists read by software from the paper's tables and supplementary files (Rummagene). Names were converted to human gene symbols, whatever the organism studied; row order is not kept.

Column: NIHMS1833590-supplement-2.xlsx-S-gene
Caption: CD (sCD), 3 acromegaly (GH), 3 prolactinoma, and 3 non-functioning prolactinoma (NFPA) (Figure 1B; **Table S1**)
Genes (599): PPP2R2D ANK3 HMGA1 BAIAP2 LMNB1 AGO3 FNIP1 CBX6 HPF1 C21orf58 EIF4E DDIT3 UBXN1 MAN1C1 ABAT CLIP1 RPL5 MAP3K14 ZDHHC21 SMPD3 ZBTB20 AK7 CRKL CFAP70 FUCA2 DHX36 SLC37A1 NEXMIF TXLNA EIF3D DPH5 MFSD6 SLC45A4 AIM2 SLC6A8 SPIRE2 TATDN1 AGTPBP1 HSP90AB1 MRPS25 CUL4B PTPN23 SERP2 KCNH8 MAPRE1 UBE2K CCDC148 EIF2A PLBD2 BHLHE41 LRRTM3 DNAAF1 ENPP1 RASD1 VPS13C EPC1 IFT80 ERICH1 MAP7D3 AP1AR STAT2 RALGDS STX16 SERPINB1 COX7C ARFGAP2 STRADB ERF DHX40 DHPS LPIN1 ERC1 OR7C1 BIRC6 TRA2B EIF5 ACADSB PSTK TTC8 CFAP144 APOL4 HPS5 DOP1A CEP126 ARL8B DNAI7 DCUN1D4 ELAVL4 EIF4B MDH1B NOPCHAP1 SEPTIN14 SERTAD2 DCUN1D1 EIF3H SLC30A9 NR2C2 SH3GLB2 HTRA1 RPL3 CSRNP3 TMEM33 PATJ SMG1 CISH FAM89A ZC3H7A DNAJB11 KIAA0586 ZNF274 TRIM4 ODAD2 FRA10AC1 ZNF181 RIIAD1 SCGN SNAPC1 ATG2B DRC3 RTN4 FGFR1 YBEY CACNA1D TRIB1 GH1 PEX26 IFT88 DNAJC27 AFF2 MR1 TYW3 ERC2 B3GALNT2 LRPPRC ACTR3C KIF5C MNT NSMCE2 DYRK1A RPL35A MRPL46 DTD1 CDIP1 KIAA1586 SUCO ZFAND2B C6orf118 G6PD CERCAM MAPT BICDL1 LSM8 ZC3H6 GJD2 RPL24 HOOK2 HUWE1 PCNT NPAS4 GHRHR TMED8 INTU ITSN2 SLC7A8 ANKRD39 NEK1 TAF15 NISCH ALDH1A3 FAH IKZF4 SPAG6 CHDH PFDN5 U2SURP PKN2 SLC4A8 HERC3 CADM3 HES6 GNB3 ARHGAP32 ATP13A2 MKNK2 SP4 HACL2 LETMD1 PAPPA2 BECN1 RNF11 OSBPL8 BSDC1 TBC1D30 EIF3G FYRD1 EGR4 PLAGL1 CBX4 PLPPR2 TRIM7 CORO1C RPL41 KMT2A RYBP SCN3A CEL RPS13 UBE4B SLC2A1 LGALS8 SNTG1 CYP46A1 TULP4 MBD6 BBX RPL36AL RFC1 SKIL KIF22 CPLX2 PEDS1 PPP1R9A KDM4C AZIN1 RPL36A SLC9B2 AFF4 LRRC4C LMO3 AFF3 PTPRJ RPL9 NF1 LTA4H GNAL YME1L1 CNTN2 CD79B RPS6KA5 RPL34 REC8 FBXO21 MKRN1 ONECUT2 FAM217B RPL18 CIMAP3 TRUB2 GTF2F2 HIPK1 AFDN EIF3F FLCN MFN2 SMDT1 TTBK2 UBXN11 COQ7 MYO6 C2CD4B CLIP4 TBC1D32 SUGT1 OCRL PLCXD3 KCNMA1 PTPN13 STK33 RPS23 SCAMP1 SLC44A3 MMGT1 GABARAPL1 SVBP TP53INP2 ASAP2 MAGEL2 ZMAT1 ZDHHC20 PAF1 STX12 SLC25A25 DEK PFKM RNF170 RPS27A RBM12 FMN2 ROGDI ALPK3 RXRG ENO4 USP14 APOL2 DYNLL2 EEF2 CEP295 DLGAP2 TCF3 RPL7A STXBP5 CLDN12 NDUFS7 UNC80 BCAT1 NSA2 IFT74 EEIG1 RPL17 NPM1 CSNK1A1 CCSAP PSD3 USP24 SMIM14 SLIT1 CIRBP RPL35 ALKBH2 AP3B1 GLIS3 MRPL40 BTG2 RPL23 NUP133 RPL36 MRLN RPL37A B4GALT6 PMPCB MIDN ZNF189 HERC4 WDR37 CREBL2 ZNF335 GPRIN3 RSPH1 EIF3L TFEB SMIM26 TIMP4 SPAG9 OTOS GRK4 GOLGA2 CHD1 SGCD RPS25 LRRC8B RBIS CDK1 RBFOX3 CPEB1 SGMS2 ZNF33B NXF1 MTERF2 HSPA12A ZNF827 PER3 LYSMD3 TRMT1L HLTF KCNK1 RPS24 MIDEAS EIF3M ANKRD26 ATMIN RPS20 CENPC RPL4 PTBP2 NPHP1 IFTAP CAPRIN1 RPS4X LRRIQ1 SMPD4 RPS6KA2 ICE1 POU2F1 EIF3E OPN3 SAMD11 FAM76A TMEM150C CCP110 P4HA2 ATR ZNF548 CADPS ARB2A POLR2I POLR3A PTPN4 CABYR MRPL23 BLCAP PTN THAP7 CHD2 MREG TOMM20 PDE4DIP RTF2 ARMCX6 GBA1 DNALI1 HRK RPL38 SMARCA1 SLC19A2 HIP1R CFAP90 PVR GABRB1 CEP85L PIGP IMPA2 UBR5 RALGAPB NOL3 MATCAP2 DLK1 FAM133B OTUD5 DPCD BRWD3 EIF4A2 OSGIN2 FFAR4 GPHRA RRAGB RAC3 ATP6V1B2 STAT3 RAB9B SYT10 WDR19 NAPB ELOF1 ARIH1 KDSR PCP4L1 NPC1 IQCE TMEM38B NAP1L2 GPR155 TRIM37 CEP20 TXNL1 DIS3 RNF145 ZNF165 LURAP1L MBOAT2 ATP5F1A VPS36 TIMM9 RAD21 COMMD6 UBR4 FAM174B RBP4 FBL LARP4 HERC1 NACA NDUFV1 FAU DDAH1 REPS2 PRKDC VPS13A TSC1 UQCRB ARMCX2 DEMA1 RPL22 CCNQ NEDD4L ATM UBAP2 CLCN4 WDR3 PPP1R1B IKZF5 FAM227B SCN9A COX4I1 KLF10 PNMT LDOC1 TOB1 NMRK1 WDR17 KRIT1 CNR1 ZNF91 ZNF324 RPL7 TRIQK NTRK2 CCDC68 SUSD4 ZBTB37 SLC41A2 TXNRD1 NR3C2 REPS1 NIPAL2 SLC25A1 LAMC2 GH2 RNASEH2C EIF3K MYO15A SMS HIF1AN ZC3H8 MED29 WDR1 LACTB2 DCUN1D3 KCNJ3 TOMM7 SELENOP MMUT SMPD1 CEP290 NUDT2 DNAH7 GNPDA1 PSME4 PPWD1 H2AZ2 ST8SIA3 ATG13 GSE1 CDKN2AIP CDC42EP4 RPS28 EGR2 ELMOD1 CHML ZNF106 RPS21 MDN1 HADHA SMCO4 SNX25 PCF11 TADA3 MAPK14 DYNC2H1 UXT NCOA7 SLC16A9 XPC LRRC23 STX8 HELB WASHC5 TRIM69 CCDC144A RRAGD EGR3 NELL2 BCAT2 NAA35 DNAH5 NIN KHDRBS1 TUB SESN1 PEBP4 TNRC6B DPH6 ATP6V1H BLTP1 SUCLG1 JAK1 EIPR1 DUSP3 TMEM209 POLR2A MEPCE KARS1 C9orf85 PLEKHA6 IPO8 SLC4A4 SRF VARS1 ALS2 PRLR

Column: NIHMS1833590-supplement-2.xlsx-L-gene
Caption: CD (sCD), 3 acromegaly (GH), 3 prolactinoma, and 3 non-functioning prolactinoma (NFPA) (Figure 1B; **Table S1**)
Genes (1060): SRRT ECD QSER1 EID2B CFAP184 BAG4 C12orf43 ROBO1 CSNK1E PCK1 TAF13 DCLK1 UBE2W SSB KCNK12 NEGR1 WDR55 SNRPD1 MBTPS1 PSD ZNF644 PDCD6 GNL2 DENR RGPD5 MAP3K7 MTCH2 FANCL RNF130 RAD51C PSMB5 UNC50 EIF4G1 CNPY2 MBD4 IFNAR2 YIPF2 ZNF573 FN3K SLC25A22 CCDC32 REXO4 ZNF593 EXOSC9 IMPA1 CARMIL2 GSK3A JPT2 DERA CLGN TMEM8B PES1 ZNF580 ASNSD1 SLC6A17 NRG1 ZBTB35 EDEM3 PHTF1 SPATA2L IFT43 CPE COPB1 MAP3K5 SRRM3 LRRC59 C1GALT1C1 SLC52A2 NDUFA5 FMN1 TVP23B DHX29 CLDND1 DNAJC8 TRPC4AP CRYBA2 LCLAT1 EMC10 NXT1 SRM PDCD2 RNF7 ATP11A MYG1 ZSCAN18 OPA3 KIAA0513 MAP3K9 CCNA1 PDCD5 PFDN2 HEATR5A ABI2 ZNF891 ATP5MC1 ARL1 CYCS NFXL1 ZFYVE27 NRBF2 RBAK-RBAKDN ATP6V0A1 PPIG FIP1L1 FKBP7 WIPF2 POM121 JKAMP GSTA4 ELP5 PSMD7 AKR1A1 RTL8C CYSTM1 RANGAP1 POGZ ARID3A ERGIC1 TFG BEX5 JOSD2 NRBP1 IMP4 PI4KB CDS2 ESYT2 SV2A PIP5K1A SFT2D2 SNCA GPALPP1 C1QBP PRKRA SLC6A15 CDK7 FNDC3A PSMB1 MAGED1 YIF1A ORMDL1 KCNJ5 NSUN4 IFT27 PLS1 BTBD6 TARS1 TRMT6 NDRG1 AP2A2 GPR180 TUBE1 NBDY SPTLC1 PRPS1 NDFIP2 SUCLA2 PAK6 INPP1 AHCYL1 GLMP LRRC10B GOSR2 RPRD1A POLR2D PBDC1 PEX5 FARSA GNL3 SUMO1 XRCC1 ZNF544 FAM8A1 SYBU FAM133A TOB2 C11orf24 CNOT10 SFMBT2 EFR3B ANKRD42 MAEA HAT1 ADSL GALNT11 RNPS1 KCTD20 PRPF19 INO80C PRRG2 HABP4 RPTOR ADGRB3 NIFK MAGOH HNRNPA0 BBS5 TSPYL1 PRKAG1 RNF216 ERCC1 LSM7 CCDC47 TMEM158 LMBRD1 PCNX4 TSLIG3A CSDC2 TAF7 PTP4A1 SEC31A CHMP2B ECHDC1 REEP1 UBE2V2 ATP5IF1 IFT122 SEC23A SERPINI1 COG6 EFHC1 ATF4 PGRMC2 MED4 BIN1 TSPYL4 TCEAL5 GPR158 BZW2 OCIAD2 ZNF331 GFPT1 CHPF CDK4 CWC25 TMEM208 ZNF791 TNFRSF11A FOXK1 EIF2B5 MEST SLC22A17 SYNJ1 DUSP8 LTV1 SUPT5H RASL10A PKD1 ALG13 TMEM248 VAMP2 KTI12 MOAP1 DOC2B VKORC1 ZNF483 B4GALT3 TFB2M MFSD8 ASNS RAB6A EIF5B MORF4L2 HELQ SMIM13 TRIM52 WDR45B KHDC4 UVSSA NAXD PSMA5 PDE8B PCNX2 BANP BUB3 SLC25A32 RBM28 HGSNAT PRH1 EPRS1 SERP1 SLC17A6 DUSP28 PCGF5 ZNF587 PAICS SLC39A6 CFAP298 RNF126 GSKIP SIX6 AGAP3 GGA1 ZCCHC17 AGO2 CFAP36 ADRM1 CHST1 EXOG BRIX1 ARF3 CREB3L1 CDADC1 DNAAF2 PFDN1 ARPC5L HTATSF1 PURA EIF1AD TCEAL8 KRTCAP2 STX1A CAAP1 CGRRF1 POLB R3HDM4 CBARP PHYHIP TMF1 IFT20 GATC DCTN1 GAR1 MTURN PANX2 ALYREF ALKBH5 RAB4A SMIM30 BAG1 RPE MAP2K1 NEMF ZNF667 DNAJC2 CDK5R2 TAF11 FGF14 ATP9A SACS KPNA2 RIOK2 ZNF583 MYCBP TMEM107 PPM1G ARFGAP1 UQCC6 RRP36 NRGN TMEM87B AGPAT1 GGCX SLC25A4 BLZF1 MZT1 GNL1 POLR1C SIKE1 COPS4 NELFE TMEM138 SS18 C14orf132 SS18L1 MRPL47 KHDRBS2 PDCD10 NCBP1 GNE CALU RIC3 ZNF711 RPF2 RGS17 NDUFB6 DNAL1 TM2D2 CLSTN3 ABHD10 SH3GL2 MORF4L1 GNG3 CCT6A GOSR1 PRL TMEM179 AKIRIN1 TIMM8B NDRG4 COPS7A NME7 CMIP KIF5A SPATA33 RNASEH1 LSM1 SSC5D OTUD6B EIF2B3 SF3B1 METTL21A COPS3 KCND2 CSTF3 POLR3H PSMD6 CCDC184 VDR DDX1 VMA21 SLC25A16 ANXA7 SLBP SF3A3 MRPL55 FBXW7 WDR33 SLC46A1 CDH18 NECAP1 RAB12 POU1F1 VMP1 TSPAN13 LENG8 ZNF248 TBPL1 HNRNPH2 NSF CNIH2 GOLT1B RBM25 TENT5A PCSK7 BET1L IRGQ MBIP C4orf33 STK40 ATF6B SCN2A AGPAT3 C19orf53 EXOSC7 SPA17 AP1S1 PRKAR2B C17orf107 ARHGAP21 BEX2 RPL26L1 SLC30A5 PSMG3 PCNA NOP58 GPATCH4 FGF9 MAN2A2 ZSCAN30 ZNF121 SV2C IARS1 FBLL1 CLEC11A LSM10 SRA1 TANC2 NCBP2AS2 RAB8A TM2D1 HPCAL1 ARMCX1 CCDC25 HDAC8 TSTD3P CAMTA2 MRPL20 P3H1 ATP1B3 TCTN3 NAT9 ILF2 RPGRIP1L ZNF428 ARV1 TBL2 CHMP1B HSPA9 ELAPOR2 FAM174A CRYZL1 SPICE1 HEPACAM2 USP42 UCHL1 MLF2 ESCO1 CELF3 POP7 KSR2 THY1 CWC15 KCNC2 MMADHC RARS1 HSPA4L CCDC66 INIP CD200 UNC5D LARS1 CCDC106 ZCCHC3 RRP1B CCND2 PTPRN KRT10 SLC31A1 MRPL22 TPMT MLLT11 IQCB1 IKBIP RAB33B NME1 BBS9 XTBD1 DNAJB5 PDE10A MAP2 RRP12 MAL2 ELL2 NPTX1 CHORDC1 ABHD18 SYP AEN MARCHF3 FBXO33 RMP64 TAF10 RAB1A ICMT BNIP3 WDR46 ZNF536 ICA1 EFR3A PRPF38A EID2 FYTTD1 CDR2 FAAH2 FGF13 NAALAD2 SNRPA1 DUS1L RBM8A MYT1 ADK GRB2 CDKN1C ZDBF2 EDRF1 EMC8 TMEM151A SELENOO DOCK11 MAGOHB WBP11 FAM229B TNFRSF18 SPECC1 RNF41 DXO NAPG EIF2B4 SESN3 CDC23 JAZF1 UBA5 SELENOH ENKUR TMEM167B PARD6A PRELID3B TMEM198 MGRN1 ATP13A3 PIERCE2 RINT1 RAB18 TMUB1 VAPB CADM1 SLC25A14 WNT10A C9orf72 OSTM1 RIOK3 NPW RIMBP2 FBXL16 ZDHHC5 DLG4 TMEM165 RETREG1 SS18L2 SLC35A2 NAB1 CSNK1D FEZ1 PPIL1 EMC4 DNAJB2 RNF212 PWP1 DGKE SRSF11 VCPKMT RAD1 RIN1 ZFYVE21 LRRC24 ARHGAP36 SCLT1 CEP83 CIAO2B LAMTOR4 ZNF850 ITFG1 KLHDC3 BEX4 FZR1 SPATA24 RNGTT CAMK2N2 UAP1 NLGN1 TZMP1 DNAJC24 UBFD1 EPN1 ASPHD1 ZRANB2 GTPBP4 PPP2CA FBXL15 PSMC1 SRSF8 HOMER1 SRI GLA GAP43 ARHGEF9 UTP18 UTP11 BBS7 LRP12 TAGLN3 SYT5 GET1 AHI1 SACM1L NFIC ZCCHC2 PDS5B SPRYD3 CCDC30 TMED3 HSD17B10 DLL3 FAM114A1 BCAS2 SEC23IP PEPD UBL5 APIP MYT1L GBF1 PRRT2 MSI2 SEC22B CFAP95 NPAS2 MLX VIRMA PUS7L SFXN1 KDELR3 SLC35G2 USP36 HSDL1 SURF2 MFSD12 RAB21 PSMB6 MAGI3 PRELID1 YRDC SPATA7 RRAGA POLR2B EMD ZNF146 GSPT2 HBS1L TASP1 NSMCE3 YARS1 BET1 DHDDS SLX9 PYCR1 NUDT11 NDUFAB1 METTL16 SRP54 EIF5A MRPS7 GPRASP1 SPRYD7 MAZ CDC37L1 MPHOSPH6 PSMB3 OSGEP SLIRP NUP88 RPP14 FAM163A TRMU COG5 XRCC6 TMUB2 NBAS B4GAT1 PFKP GABARAPL2 RAP1GDS1 PJA1 MAGEE1 FAF2 SLC2A13 GTPBP1 ISOC1 RALGAPA1 ATG101 ZNF140 ENTPD6 SWI5 ZNF570 EXOSC3 ARK2C SCOC YIPF6 TTC3 POP4 ARMCX4 ETFRF1 MARCHF1 FNDC9 TMEM121 RFK LMBRD2 TLCD3A GALNT14 SLC39A7 DCAF13 PREPL AGPAT4 SEC13 SERINC3 ABHD6 PAM SNU13 WDR54 MAP3K13 LMAN1 TIMM23B GPATCH2L ATXN7L3B ZNF26 BSCL2 ARFIP2 BTBD10 MAML3 SLC1A1 ZNF571 ZNF576 TOMM5 RTN1 MAOB MOB4 HMCES NPRL2 KCNJ6 ZNF620 CHTOP BUD23 PNMA8C CES2 CCNH RPUSD2 PSIP1 PMPCA UBE2O ARL3 POFUT2 RNF150 SNRNP25 JUND CCDC186 ANK2 GPR153 MTX2 TLE4 MTCL1 XPO4 BDNF CARS1 MRPL17 PHF5A BAIAP3 DPM3 ASB4 GBE1 FOSL1 SNRPG ZFC3H1 TCEAL4 PTPDC1 SIRAL2 TOLLIP PRPF4 SENP5 CXXC5 LCA5 TSN TMEM39A ANKRD36 A1BG PRR7 MRPL52 TOR1AIP1 C19orf81 LYRM4 ALDH18A1 SRP72 PHF1 COMMD1 THRB NUDT15 TIMM10B RTCB HSPBP1 LRP1B ZSCAN1 CEP57 PRRC1 G6PC3 MPP7 ZNF562 BZW1 ITM2C SLC25A3 KBTBD6 SDAD1 TPM4 ARIH2 BPGM SBDS MAGEH1 ALG8 TBK1 RAB3A ODR4 COPA MED31 MAPKAPK5 SNX27 ACOT7 KDELR2 MPHOSPH10 BCL2L13 COX19 SAR1A PMM2 FTSJ1 GRIK2 AARSD1 SESTD1 UNC13A DRD2 B3GNT2 ZFYVE9 G3BP2 DIRAS1 ABCF1 SRRD PGAM1 MRPS35 CDC34 POLR2C KLHL28 CCT2 CCND1 TCEAL7 UMAD1 ANKRD37 HIKESHI DMWD SMIM12 SYNGAP1 NDUFB1 SEC22A SIAH2 MAP2K3 TRAF7 PTS ST7L ZC3H15 TCEAL9 TUSC2 ARMH4 CIB1 TCTN1 ACD ALCAM SELENOW TXNDC17 METTL1 RNF121 AOPEP SUPT7L C2orf69 SMIM15 C5orf15 NOP10 ODF2 TRIB3 CHD5 EMC9 NDUFAF3 CELF4 GOLGA3 ATP7A FAM131A ERVK3-1 PSMD12 MTO1 OLFM2 RPAP3 DUSP18 SLC27A2 DLG2 RUBCN FEV POM121C RAB26 SELENOK TCEAL3 ISCA1 FAM162A LSM5 SHB EFNA5 GRAMD1B TMEM200A TMEM45A SLC17A5 PER2 EBNA1BP2 PAXBP1 NAA15 MADD PLEKHB2 PIM3 VGF RTRAF KHDRBS3 UBR7 SURF4 HYCC2 PIP5K1C DNAAF4 RAB22A SLC35B3 ORAI2 PNMA2 CHPF2 DCUN1D5 PNN PDRG1 AK6 ST7 IFT57 OSBP2 CFAP119 ATP5PD SEC24D PSMD13 SLC7A1 ACTR10 ANKRD17 PAK3 ETFDH DDX27 NAP1L5 TTC39C TXNDC9 SSU72 NAP1L3 INO80E NLRP1 CNTN1 TRIM27 ZNF529 SLC36A4 MATCAP1 ASIC4 SNAP25 EEF1AKMT2 TSGA10 MDH1 PDSS2 HNRNPD ISCU PPP1R11 SPRTN PDLIM4 STRAP MAPK1IP1L AMPD2 INPP5F EIF2B2 PHF19 CYB561 SINHCAF RRP15 NCALD STAM2 SMIM10L1 DKC1 ASB1 PRPF3 ANXA5 DGUOK BCL7B SNRNP35 UBTD2 BUD31 RADX CRY1 HDAC5 NAF1 COPB2 MANBAL SLC38A1

Column: NIHMS1833590-supplement-2.xlsx-Amb-gene
Caption: CD (sCD), 3 acromegaly (GH), 3 prolactinoma, and 3 non-functioning prolactinoma (NFPA) (Figure 1B; **Table S1**)
Genes (920): SLC6A15 TTC32 VPS37C TRNAU1AP MAGI1 SLC52A2 CADM1 CDK7 RPRD1A GDAP2 DCAF16 MRPL42 SS18L1 SENP5 NSL1 FOSL1 CCP110 EXOSC1 MIPOL1 BCL2L13 GPATCH8 PHKA1 FAM13B VPS41 PPIL4 DNAL1 DMWD EIF1AX MRPL55 SUMO1 ZNF335 POGZ SLC22A17 SELENOI NPTX1 NSMCE2 MORF4L1 PPP2CA COPS6 SNRPG PYGO2 CDIP1 TEX9 NME5 NELFA MBD4 NUP54 LONRF2 PRH1 GALNT7 VAMP2 C11orf58 GORASP2 HSPA14 UVSSA MTO1 NEMF GGCX CRYL1 AMPD2 PSMC2 COPS2 SH3PXD2A PAICS POPDC3 PURB FRS2 ATP5PD KCTD10 DAXX ENY2 CARS1 ELOA DYM ELP2 MRPL54 KIAA0319 ARPC1A TMEM219 PUM1 RTCB ADRM1 TASP1 RNASEH2C TSTD3P ACTR1A SYNRG NKAP CELSR3 TMEM11 TGFBR1 UBR3 PRRG2 ESYT2 PYM1 MED23 EDF1 MNT DDX10 BBS9 NRGN PRPF19 IGSF22 LSM7 APIP VAMP4 TCEAL4 SUCLG1 RBM48 CWC27 EP400 UBQLN1 SRSF10 WDR37 GTPBP4 PSMD14 BEX2 GMPS ENKD1 TMEM179 RAB3GAP2 ZC3H7B AGO1 HSD17B4 ZNF226 TMEM218 COG7 SMG6 SEC62 NCBP1 GTF2H1 NOL9 CRYZL1 GPATCH4 TCEAL2 SYS1 RGP1 CCDC186 POFUT4 C12orf57 KHSRP ITCH RPS10 ZDHHC7 EIF3A GFPT1 RWDD1 TPPP RAB14 ZNF189 SGCE SMG7 POLL ATP8B2 SEC23IP ZBTB25 GNL1 PNN HNRNPH3 ELAPOR2 TMEM198 R3HDM1 RNF113A B3GALNT1 EPRS1 GNAZ PGRMC2 DNAJC7 RPH3AL TMEM107 MED21 IFT57 SUCLA2 TASOR2 MRPL52 PIAS2 GTPBP1 TENT4A DYRK4 DALRD3 GNAO1 STRN3 IPO9 TCTN1 PSMD6 EMD BMS1 TANC2 UQCRQ RSPH3 EIF2S1 IFIH1 ACADSB PABIR1 LIG4 ASCC3 HIVEP1 POLB EVI5 ATMIN SLC25A16 UBE2W CFAP298 HIVEP2 TAF6 TP53AIP1 GBF1 KIF5A RTL6 WASHC2A DRAM2 GNAS ZNF622 MED19 SLC25A14 CEP95 CAMSAP1 FBLL1 DDX1 BSN ENDOG CLCN4 MAP3K7 MRPL48 SF3B3 ZNF529 VPS13B CCT2 PRPF38A NMNAT2 CEP57 DIS3 NEK1 SCN3B GOLGA2 QRICH1 HNRNPF ZNF451 CNOT1 NAB1 NOL4 TTC14 PPP4R4 ZSWIM7 SSB C17orf75 MRPL22 SCAF4 TMEM131 SPTY2D1 DROSHA ZNF140 MPHOSPH9 PER1 AFF4 AFG3L2 SNRNP40 RBPJ SPAG7 TTBK2 HCFC1 XKR6 TUBE1 AHCYL1 HYCC2 RABEPK VPS37A SSBP3 SPICE1 SLX4IP BCLAF1 ZNF207 MFSD11 HEATR5A RAB39B EIF2B4 ARMCX4 NFKBIL1 FGF13 ARID3A CYREN CHORDC1 ASPSCR1 NDUFB6 UBQLN2 XPO6 IPO7 TMEM222 SUPT5H TSPYL2 ZNF185 PES1 TADA3 MTRFR VPS29 GCC2 DGUOK SLC25A26 GTPBP10 MAK16 DUSP18 YAF2 SNRNP27 WDFY2 ZC3H4 CMTR2 ZNF566 TRAPPC8 DDI2 MAGEL2 ROBO1 FBRS VAPB PDCD5 TARS1 GUF1 RCC1L RIMS1 VMA12 SKIC8 RBM15B NT5C2 ZNF571 ZKSCAN1 CCT8 MYO5B DPM2 ALDH1A3 RAF1 GGPS1 ZNF688 TIMM10B DHRS12 SNRPF SDHB AGPS BCL7B SCNM1 DYNC1H1 BICD1 VTI1B UBP1 B4GALT3 STUB1 SRRT ZNF776 CAMKK1 TMEM167A DCTN6 COX11 BET1L ZNF397 GPR155 BAG1 IFT122 FASTKD2 NDUFB3 SINHCAF FAF1 IDI1 OSBP ZNF791 ATR ZCCHC7 RNF216 DNAJC27 PPWD1 TAF10 SNRNP200 MTA1 SLC20A2 CEBPZOS SPATS2 POM121C ZNF766 GTF2F1 CDK5RAP2 PTPRJ CFAP47 ERCC6 BCL2L2 VDAC3 IGIP HBS1L NUS1 SFSWAP SREK1 ZNF224 HAX1 PKNOX1 SPPL3 RIPK1 APBB1 POGLUT1 KLHL12 C19orf81 SUB1 ANTKMT NECAP1 SS18L2 COX14 GAN DKC1 TMEM39A ELAPOR1 KLF16 TOGARAM1 WDR11 NAGK CNOT2 MDN1 MAGED2 IMPA1 R3HDM4 NIT1 THRAP3 BIRC6 SPATA7 CREB3 CCDC97 ZC3H18 VPS13C ZNF84 IREB2 MEPCE GPR162 FAM204A PSIP1 DNAJC2 EML2 SCO1 FBXO41 ALYREF BICDL1 ORMDL1 EPC2 ATRN TINF2 PSMB3 BUD31 ELAVL1 PPP4C ABITRAM VTA1 SAMD12 ZNF121 WRAP73 MAD2L1BP HDAC2 GXYLT1 PKIB CCDC32 PSMB1 MARK3 ARMCX3 CDC27 ANXA7 SRP19 SNTG1 ATP6V1D NELL2 RWDD2A SAMD4B NXT1 ZNF706 ATP5MF HIKESHI EMC10 WBP11 KCNJ5 GFER SNRPD1 SYBU WDR7 RANGAP1 XPO4 PUS3 NUP88 IFT43 CWC22 TRIM52 PVR RETREG2 GGNBP2 ZNF587 SNRPD2 DDX55 PLPPR4 GPATCH2L FBXO21 KIFAP3 ZFR2 SPRED3 CNOT10 NDEL1 TRIM33 RBM6 ZC3H15 NALCN CISD1 CUL1 RER1 DHX33 HSPBP1 RIOK3 EIF4A1 CDK10 MRPS22 GTF2IRD2 SLC25A17 SHB PIP5K1C TSPAN31 LAS1L PIGU LRP12 MPLKIP PER2 LRBA ATM SLC12A6 NOP58 OLFM1 LANCL2 NAA15 SERINC3 TMEM196 C11orf71 KBTBD6 HERC1 MEST ETNK1 COPB1 B3GNT2 RPL17 AGBL4 TAF11 DOT1L PLEKHA1 G6PC3 MAP2K4 ATP7A CAPRIN1 CDH18 FEM1A ERG28 AGO3 ODC1 SERPINB8 NUDT9 DPCD NFX1 TNFRSF12A REPS1 PKD1 RAB3IP TSPYL4 SV2A GSTA4 DEK DDX25 PI4KB MBD1 CRB3 MRPL50 DUSP8 PDHX DNAJC8 MRPS21 AGO2 ATP6V1H ZNF428 MRPL11 ZDHHC20 DLL3 EEF1AKMT2 PTCD3 MAN2A2 MON2 MIEF2 HNRNPA0 TMEM248 ANP32E TFG ZNF664 NAPA EDRF1 MMADHC KAT5 ZNF281 LIMA1 SRSF11 PRPS1 ARIH2 TMEM175 SF3A3 BSCL2 TMEM185A PNKP ENTPD4 MED29 SYT17 CCDC174 SF1 ASF1A GABRB1 TMBIM4 NUDT21 RPL7L1 PRPF39 CARF LETM1 SEC24D CCDC66 EIF4G1 YWHAH UBE2Q1 COQ6 MRPS18C COMMD1 NAP1L5 CELF1 EIF4E2 EGR4 PDP1 MBD5 FBXW7 MRPL15 EIF3J LYPLAL1 CACFD1 TTC19 ANKS1B GPX7 PTP4A1 EPM2AIP1 SPRTN BBIP1 AURKAIP1 ANK2 TSGA10 CCDC59 GGA1 MORN2 C4orf33 EMC8 CHUK ACADM TXNRD2 CLCN3 ACOT8 GZF1 PKIA BEX4 SRSF8 DPY30 CYB5D2 COX7A2L COPS3 NBAS JARID2 NUP42 PAFAH1B1 MYO9A USP34 TRMT6 ZNF540 KIAA1958 NBEA ING3 KLHL28 LRCH3 RNF139 ZNF10 CCNT2 HSPA4L ENSA MCTS1 FITM2 CPSF7 FAM174C TNRC6C TMEM67 RAB3GAP1 RABGEF1 PPP1R12A POU1F1 HNRNPH2 EFHC1 MBTPS2 TSLIG1 DNAAF5 DYNLL2 TRIM44 TRIR CBFA2T2 ZNF655 RNF220 NAB2 SUPT16H CSDE1 UXT STAU2 JKAMP N4BP1 PABPN1 RSL24D1 DIAPH1 LZIC E2F5 SLC4A8 ETF1 MRPL27 LYRM9 ANKH BAK1 BRWD1 RAD23A ARL13B CLASP2 WRNIP1 DHFR SLC17A6 UNC50 ANKRD17 DNM1L MRPL12 ZBTB21 DOHH TTLL7 STX1A RAD1 RANBP2 TM9SF4 SRP54 CCNB1IP1 PPP1R2 ATG4D TTC9C MAEA ATXN2L ZDHHC21 DDX50 CCSAP COA1 CBX5 ZNF426 TCEAL3 RUSF1 CHPF AARSD1 IFNGR2 SDHAF2 NPTN C14orf39 UBN2 RSL1D1 SYP TOP2B MBIP METTL21A PSMD1 DCAKD SUPV3L1 TM2D1 PLAA CLPB ZZEF1 C14orf132 USP9X SRBD1 PIN4 ACBD6 RTRAF DNAJB14 FAM228B EIF2AK2 NELFE CGRRF1 NDUFA3 HELZ ENO2 DNAH14 SENP1 KRIT1 TMEM125 NALF1 RTF2 GABBR1 TOPBP1 STAM2 KIAA1328 CERK ANAPC5 KPNA3 TRAPPC2B FGFBP3 RLIM TIMM50 TMEM8B LRRC8B AAAS RNF111 UTP6 IFT52 TIMM8B CACYBP PAK3 TM9SF2 MAT2A TNKS2 WDR20 HAUS6 LTV1 PIP4P1 TMEM170A SDHAF4 IFT46 SQSTM1 RTL8B PJA2 RUNDC1 TBC1D24 TMEM129 FAM174A NLRP1 MIS12 CCT7 UBR1 NEGR1 TRMT112 STXBP5L ZNF561 KLHDC10 SPAG16 DCTN1 PWWP2B KLHL20 SUGP2 ASH1L LYRM4 ZNF638 DYRK1B ZMYND11 SEH1L CLNK BANP RAB3A ARHGDIA THEM4 SNRPE SLC35C1 MATCAP1 EEF2KMT RRP12 STK35 ARL3 SF3B1 MAP3K13 CMTR1 ERCC1 RABEP2 GALNT2 FBXO16 GSPT2 ZNF37A DNAJC30 RBM39 DRC4 FAM177A1 MAN2C1 SLC25A1 MTA3 GNA12 GSKIP CAPN7 COP1 PCIF1 LSM12 KCNC2 ZBTB11 NGDN PWWP2A HSD17B10 UQCC4 ARHGAP35 SPCS3 CERCAM SEC16A ECD LARP7 CDKL5 CYB561 SPG21 SFI1 BCL2L11 CFAP36 SIK2 SLC25A40 ATP5MJ CDC37L1 FBXO33 ZSWIM8 PPP2R1B COQ7 BCL11A EBNA1BP2 SCFD1 FAM162A METTL23 RRP8 GALC ZNF559 BRAF LZTR1 NRBF2 PAPOLA KBTBD3 FAM169A CNTN2

Column: NIHMS1833590-supplement-2.xlsx-Unc-gene
Caption: CD (sCD), 3 acromegaly (GH), 3 prolactinoma, and 3 non-functioning prolactinoma (NFPA) (Figure 1B; **Table S1**)
Genes (26): VAT1L LYPLAL1 DIO2 PARP2 ZNF562 FGF13 CFAP210 SIX3 MTERF4 IGSF10 TOP2B FBXO34 ASIC4 CCNB1IP1 ARHGAP36 CCNA1 NPAS4 SYT10 SS18L1 PTBP2 SYBU SGSM1 EGR4 GABBR1 TRAPPC2 ARC

Column: NIHMS1833590-supplement-2.xlsx-Scu-gene
Caption: CD (sCD), 3 acromegaly (GH), 3 prolactinoma, and 3 non-functioning prolactinoma (NFPA) (Figure 1B; **Table S1**)
Genes (1265): MEST FBL MPHOSPH9 NDUFV1 ZNF706 DYNLT3 PHF20L1 DUSP18 CIT TMEM41B CRKL ORMDL1 C21orf58 DHX36 PREPL HPF1 TPP1 INTU FNDC3A NPTN SRPRB EIF3L BCL2L11 PAK3 MRPL54 ROGDI RASD1 ZBTB41 GABRB1 PAPPA2 ZNF324 PHACTR3 ZC3H6 GTF2H1 EFHC1 SLC4A8 RPL22 PGRMC2 ZNF562 C9orf85 C2CD4B CFDP1 NOLC1 TOR1AIP2 ZCCHC9 RBM25 NSF OSBPL8 ARMCX4 CCDC34 B9D1 CCDC32 PLCXD3 AP3B1 CCDC174 SCGN ARL8B PCOLCE2 HNRNPA0 ACYP1 COQ7 IMPA2 PDLIM4 CCR10 MFSD6 CDKN2AIP ACOT7 VPS13A MYO15A DUSP8 HGSNAT TASOR2 RPL17 PMPCA NPHP1 ADK SSRP1 GABRG2 NBEA HOMER2 PEDS1 TMEM67 SYT17 DEK TOB1 RXRG ELAVL4 KDM4C MR1 ELOF1 SLC9B2 ETFRF1 EMC10 BTBD8 MAP2K4 RPL22L1 FAM171B CPLX2 TPMT SPRYD3 MYL6B CDK5R2 CGRRF1 SCOC HNRNPH2 NOPCHAP1 GOLGA2 NLRP1 HARS1 CDIP1 GH1 RPS25 MAT2A CISH DERL1 SPAG9 STAT3 PRPS1 CSNK1G1 CDC37L1 ZNF397 ZMAT1 TNRC6B OSCP1 NAP1L1 DNAJB11 SLC7A8 LTA4H DERA RSPH1 ZNF540 EPCIP KDSR DCLK1 COX7A2L PCP4L1 IRS2 ZFR2 RPL41 LSM7 TMEM258 NUDT15 ZNF274 SUCO CFAP70 ZFAND2B POLR2I SAMD4B STX16 MBD4 GK5 CUL4B NME7 RIMS2 RIMS1 SERP1 DYNC1I1 MZT1 FBXO33 DYNC2H1 PDHX ANAPC16 RPL38 LRRIQ1 GNB3 LSG1 BECN1 MBOAT2 TRMT1L PPP2R2D RBM12 CES4A ARHGEF35 SVIP NSA2 CHML ANKRD39 CEP126 ATG12 MAP2 RHOBTB3 GSE1 CHD5 CHPF MIDEAS TMEM167B AFF4 PSD3 MYT1L DUSP14 YBEY AZI2 PSIP1 HYCC2 NR3C2 HECTD4 SMIM10L1 SLC39A6 EIF3J NUP98 AGO2 IKZF5 KIF5A HADHA JAK1 UBE4B IPO8 MRPS21 SF3B5 HBS1L ORAI2 HERC1 SPATA6 MT-ATP8 CHD2 EGR2 GNAS EIF3H LRPPRC POU1F1 ZDHHC21 CERK MGAT4C LRRC23 PAFAH1B1 USP14 RYBP AGO3 ALKBH2 ASAP2 TAF7 HAX1 ZNF226 ST13 SLC25A1 HNRNPM PRDM2 MAP7D3 PKIB DKC1 RBP4 LYSMD3 HSPA9 HPS5 TOR1AIP1 CAPSL OARD1 UQCRB MED30 PSMD1 XRCC5 DMXL2 ST8SIA3 NKAP CCDC144A ZNF106 NAP1L2 ATP6V1H MT-ND1 MRPL55 FAF1 ARV1 ZBTB16 SLC25A14 PIP5K1A B4GAT1 CBX4 EMD GMPPA SLC41A2 POC1B LGALS8 MICU1 ATP5F1E TCEAL9 CLDN12 MBD6 CSRNP3 DEMA1 RBIS ARMCX2 ICE1 TADA3 NAALAD2 PNMT EIF5 UBR7 ARB2A SYT13 DPY19L3 FAM177A1 RPS26 FRA10AC1 ICMT MEGF9 COPS3 VDAC3 CDK1 NAV2 ALDH1A3 SF1 KIFAP3 SPIRE2 GCC2 VTI1B RRAGD DNAAF1 SKIL CHN1 MAFK CHORDC1 ELAPOR1 ENPP1 COX7C ATOSA HSPA4L CCDC181 COMMD6 NEDD4L IFT88 NPM1 CNR1 UBL3 VIRMA TMEM38B ZNF428 EBNA1BP2 C19orf81 PER3 RTN4 CFAP91 CDC40 SLC4A4 SYNE1 VPS41 ITSN2 ANXA7 DPH5 MRPL22 TTC39B B3GALNT2 NXF1 DLG2 SNRPE KIAA0513 SART3 COPS4 DCXR BICC1 AFF2 RPS28 NF1 ROBO1 PLS1 CPPED1 CBX5 MRPL57 BEX2 OTUD5 SCAMP1 EBAG9 JOSD2 SWI5 ZNF791 PTPN13 ITCH NOL3 IK EGR4 EIF3E GET3 RPL31 TXNRD1 COX4I1 UBE2B SLAIN2 HTATSF1 MED31 RAB21 VAPB CNOT2 TMEM209 SKIC8 LRRC49 KIF3B GTF3C1 SMCO4 PRR13 NDUFAF2 RPS6KA2 NEK1 KIAA0586 FOSL1 SLC17A6 TP53INP2 MYG1 APOL4 ANKRD26 STXBP5 PATJ CSDE1 CLGN ARHGAP21 ZNF146 RPL23 BICDL1 NEMF TAF13 ZNF181 WDR35 PLEKHA1 CLIP4 SV2A MT-ND3 MAP1LC3B TRIM4 CACNA1D GPRIN3 ACTR3B TRIM37 DCDC1 RPL4 LYRM9 EIF3G TOB2 TMEM39A TAF1D TSPYL2 SPCS3 NNAT METTL16 LRRC4C EFNA5 AIM2 HIF1AN SNX25 PSMD12 SLC25A25 ICA1L EIF4G1 SUSD4 KRIT1 ZNF609 KMT2A SRSF10 G6PD U2SURP SMYD3 KCNH8 RAD1 SRPRA SP4 FAM174B SPATA7 GOSR2 TFDP2 EGR3 PGAP1 NDUFB9 RNF130 SMPD3 RPAIN KCNJ3 SYP LAMTOR3 CREBRF EIF1B AGBL4 PAF1 CPEB1 CCT4 CNPY2 TRIB1 RNF170 SFPQ TSC1 MAP3K14 COPS9 SUGT1 CHDH KARS1 UTP18 MAPK14 SCN3B DLK1 UVSSA KXD1 TAGLN3 OPA3 EEF2 PRKDC SMG1 SFXN4 AHCYL1 DIAPH1 NELL2 ATP5MJ PLAGL1 TMEM33 BZW2 ACTR3C DPH6 RSL24D1 TTBK2 TBC1D30 CEP162 C2CD4A ZBTB21 TMEM263 TYW3 METTL2B NIPAL2 NSG1 WIPI2 NR2C2 NOL4 ATP5F1A FAM167A PSMG4 FGFR1 WDR37 WDR13 MAP3K7 ASCC3 TDRD9 TRUB2 MRFAP1L1 ELMOD1 FLCN AK9 ERF SLC45A4 SYT4 BLTP1 ANK3 RPL34 SLIRP NSMCE2 HTATIP2 NUP133 DDX24 ERRFI1 C12orf57 ATP13A2 PCF11 MED21 NOVA1 DNAL1 IL6R RIPOR2 DDX25 RPL36AL ANKRD42 ANK2 GABARAP AHI1 POGZ EIF3K ACACA CARS1 OTOS KCNJ6 RPL24 RPL18 ATMIN ATF6 UBE2W KLHDC3 WDR43 MTERF2 RPA3 GOLT1B GOSR1 UQCRC2 TMEM45A ZKSCAN1 EIF4E SLC25A32 DNALI1 MAPK8 ZNF33A TMED8 C9orf72 SERTAD3 LDOC1 TOMM7 YME1L1 FAU MAGEH1 ANAPC13 SERPINB1 DCTN1 LYRM4 TAF15 LMO3 MON2 KTN1 ZNF483 RPS27A RRAGA TRIM69 MMADHC RPL7A RNF11 H2AZ1 CENPC ARG2 RPS13 ISOC2 TATDN1 RAB9B LRBA PNPLA8 KIAA1586 KLF10 PRKAG1 WDR17 ARMCX3 TIMM9 PEX5L UBR5 ANKRD12 TRMT11 KIAA0232 SLBP PSME4 ATP6V0A1 DCP1A ZBTB37 GOLGA3 SAMD11 ETF1 WDR54 PPP6R2 MBD5 NDEL1 SLC2A13 RPS20 CTNND2 WDR1 BSDC1 HERC3 PLBD2 VPS13C TARS3 IFT80 USP31 EIF2AK3 NPC1 PFKFB2 SLC17A5 TMEM125 SPEF2 GBA1 SDR39U1 PHTF1 POLR3GL RIOK3 SNTG1 P4HA2 SLIT1 ZNF25 ZC3H7A OSTM1 EIF3F APOL2 RNF145 CDADC1 REPS1 ACYP2 CEP85L TIMP4 EIF3M IDI1 CAAP1 ZNF91 DCTN6 ANKIB1 FOXK1 RTRAF HIP1R BLOC1S6 UBA5 ACBD6 RPS24 HTRA1 SYNRG PPP2R3C EIPR1 NMRK1 IFT74 NMNAT2 SLC6A17 ALCAM SYT1 IMPDH2 WDR3 EIF4B LSM2 IFT20 SLC26A2 HSP90AB1 CCSAP EIF3A VPS36 YWHAZ MNT TLK1 RPL36A MRLN SEC22B ARC COMMD1 SELENOP CAMTA2 MAPT ZFAND6 OSGIN2 GLIS3 DYRK1A ATG13 ASH1L SMIM26 DRC3 MORF4L1 DNAJB5 SSBP1 WDR19 NCOA7 CHMP2B KSR2 FBXO21 SYT10 NTRK2 ABCF1 GTPBP8 CELF4 PPP1R9A BEX4 NBAS DDX1 TXLNA EIF4A2 CFAP410 MORF4L2 C6orf118 RAB28 CLCN3 ATP5MG NIN ARFGAP2 PURA CREBL2 MAPK1IP1L ARF3 FAM133B SMS RRAGB TXLNG CMC2 ERCC1 HMGA1 PI4KB LARP4 LRRC8B MRPL52 NPHP3 SNAPC5 BLCAP TCF25 KIF9 TRIQK SUB1 MDN1 SBDS RAC3 SRF SMDT1 STX8 PTCD3 CEP290 MFSD8 SPA17 ATM HACL2 BTAF1 MIDN CSNK1A1 ING3 PTBP2 MCTS1 PSMB1 BET1L NUDT2 TMEM107 ORC3 MBNL2 CDK4 RPL5 SVBP SCN9A LSM8 UBXN1 C4orf33 LACTB2 ALS2 THAP7 PCNT MRPL46 N4BP2L2 PFKM ZNG1A CACNA2D1 MAGED1 SH3GLB2 TAX1BP1 MRPS33 EPC1 WASHC5 GNPDA1 ZNF451 LPIN1 RCN1 SLC25A12 SNRNP27 FAH DDAH1 SMPD4 RPS23 GNAL AMD1 HNRNPDL SLC25A6 NUDT21 HRK RPGR DNAH5 RPL9 RPF2 SAFB2 UCHL1 SPG21 KLHL28 NAA35 RALGAPB MRPL11 UBQLN1 PKD1 CCNB1IP1 CLCN4 PIGP RALGDS PSTK MAL2 TTLL7 TRIM7 ZDHHC2 DNAJB2 MRPL3 FFAR4 RABGEF1 BTG2 CYCS CLASP2 TCEAL7 AGPAT5 MMGT1 NFX1 MYO6 MYCBP2 PACRG KAT5 MTREX RPS10 KCNMA1 SRM RPL35 HSPA12A PTPRJ SQSTM1 MKRN1 THRB HOOK2 CEL RPE FXR1 ZMYND8 ABI2 NDUFS7 RAB3C ERO1B HERC4 SLC30A9 FAM76A ERC1 TSPYL4 FTO RAD21 SRP54 CCNK HSDL1 PPIG PRLR ELAPOR2 BIRC6 ZRANB2 SNRPD2 MAPRE2 CADM3 DENR ISOC1 ZBTB20 CFAP144 TEX9 NFKBIL1 LIMA1 KIF5C AKAP9 SLC2A1 DHPS SNRNP200 GNL1 PER1 NPTX1 SMIM14 POLR3A ZNF548 PUS3 CCT7 DCAF11 SLC7A1 FAM8A1 PPP1R1B SPTLC1 CCT6A BBIP1 PVR OSBP TTC19 IFTAP CIMAP3 AK7 OCRL GNA12 CLIP1 ABAT CADM1 TRA2B STK33 GGNBP2 C14orf132 DCUN1D5 IARS1 KCNK12 RIIAD1 CISD1 ODR4 DCTN4 TMEM126B MRPS25 IFT43 IKZF4 ACADSB INIP PPM1K PCNX4 SLC44A3 PEBP4 KHDRBS1 FNIP1 TSC2 HERC2 SREK1 SPAG16 HES6 RPL37A SEPTIN14 SLC16A9 CSNK1D PRUNE2 MAP7 UBAP2 CCDC148 SERPINI1 PTPN2 LRRTM3 MAGED2 GSTA4 SEC23IP MOK SAR1A SPTY2D1 ARHGAP36 C1GALT1C1 MMUT GDI2 WAC MAPDA BBX RNF150 UBR4 COG6 NDUFB7 TOMM20 CCT8 POU2F1 PMPCB SUCLG1 GH2 PNMA2 BAIAP2 NECAP1 FMC1 SERP2 RBM28 ATXN7L3B RTF2 CYP46A1 ZDHHC20 TSPYL1 TTC8 SMARCA2 RSRP1 CAMKK1 COPS7A DPCD PFDN5 SKIC3 ACVR1C ING5 MFN2 GLRX2 MAPRE1 ARHGEF5 UNC50 CCDC68 ARIH1 RER1 TULP4 CCDC47 MCTP2 PTPN4 UBE2K MFSD11 RAB22A RASL10A KIF21A NALF1 DOCK11 ECD MKNK2 IQCE GABARAPL1 C11orf58 NISCH BCAT1 EPRS1 DTD1 CFAP36 DNAJC27 TM7SF3 COX6B1 KIF22 ASPSCR1 RPS6KA5 ERICH1 RBM8A DIS3 SEC24D CAPRIN1 POLR2L MEPCE FYRD1 RNASEH2C CADPS ZNF10 HELB THYN1 AFDN ATG2B SERTAD2 DNAH7 TRAPPC2B MTURN DLGAP2 CORO1C SPAG6 INPP5F UBXN11 PTN DUSP3 TRMT112 BHLHE41 HLTF PAICS SCN3A CHPF2 NDRG4 RIMBP2 CDC42EP4 MRPL40 AURKAIP1 METTL5 ATXN2L AZIN1 RPL8 ARMCX6 ZNG1E SCFD1 DNAAF4 VRK3 EIF2S2 DCUN1D4 AFF3 RPL7 TANC2 SSU72 SLC19A2 BNIP3 PLEKHA3 LETMD1 TFEB HUWE1 SURF1 ZNF827 AP1AR H2AZ2 SH3PXD2A GPR155 SMIM29 ISCU TTC39C TMEM150C EIF2A GTF2F2 CIRBP PLPPR2 FUCA2 EIF4A1 CD79B C1QBP TOX4 POLR2A VARS1 NPAS4 PDXDC1 KCNK1 NDUFB4 NOP58 SEM1 HSPA13 SNAPC1 SEC62 SLC11A2 PTPN23 MORN2 DYNLL2 TERF2IP AP5M1 UXT CDK5RAP3 SNRPF CCDC59 YIPF5 CETN2 PSMC5 DHX40 ATP6V1B2 PES1 OPN3 MT-ND4L MRPL20 KLHDC10 EIF3D GHRHR DNAJC24 REC8 BUD23 IPO7 MRPL17 RANBP2 DCUN1D1 RAP1GDS1 RPP14 RPL3 ANKH NOL7 MAPK10 TXNL1 DOP1A DDIT3 PDE4DIP STX12 NXT1 RNF216 ZNF667 SSC5D SOCS1 EIF4A3 REPS2 MRFAP1 ODC1 TUB SYNJ2 NAE1 MED29 MTUS2 GZF1 OCIAD1 RBBP8 DCUN1D3 PUS7L SNRPC EEIG1 PKN2 GRIA2 CCP110 CCNQ RPL36 GSAP VAMP4 ZNF165 COQ10B PSENEN RC3H2 STAT2 SGMS2 CHD1 ANKS1B RPL6 HIPK1 ALPK3 ZC3H8 PAPOLA GJD2 HSD17B10 SIK2 RLIM CBX6 SLC25A3 XPC CFAP90 NACA MNS1 RPS21 PER2 GET1 TLN2 NEXMIF PTGR3 ELP2 RFC1 UNC80 PPA1 STX1A SMARCA1 RPS4X ZNF559 FAM217B PTP4A1 ZNF33B PPP4R3B RPL35A SRSF11 ANKRD17
